Paper: PMC9248360 (part 2 of 2)
Gene lists read by software from the paper's tables and supplementary files (Rummagene). Names were converted to human gene symbols, whatever the organism studied; row order is not kept.

Column: Table_9.xlsx-Sheet1-Unnamed_0
Caption: 1,780 genes were significantly upregulated in the comparison of the high- and low-MRPRS groups (**Table S9**)  Click here for additional data file
Genes (1023): PVALB, AIFM3, HSD11B1, MFSD2A, SIX4, COL26A1, DKKL1, C1QTNF12, LMO1, TGM3, TUBB2B, MMP17, AGAP6, ZNF692, SLC52A1, ETNPPL, VSTM2L, FLRT3, VWA3A, PLK1, KRT7, LRP2, FGA, ZGLP1, TGM5, ETV4, GCK, ADGRB1, TNFRSF13B, UGT1A10, CYP27C1, CASKIN1, CDH17, CLDN6, NECTIN4, NSG2, ADAM12, SYT8, C2orf66, CALB2, TNFRSF18, APOA1, KIRREL3, VWC2, SH2D6, ROBO3, SHOX2, PCOLCE, ACOXL, PIANP, PLEKHS1, UGT1A8, SLC10A2, WFDC3, SCN2A, UCN, CHTF18, SEPTIN4, ERAS, SULT4A1, CHGA, EN2, C2CD4B, ANGPTL6, SOWAHB, GOLGA8B, PIMREG, TSPEAR, SRRM3, TNFRSF17, UNC5D, HAS1, HGFAC, SLC16A9, TFAP2C, OR13A1, PLEKHG4B, KRT23, NAV3, SLC13A5, CXCL5, SCNN1A, SAXO5, PRPH, CHST6, ITGA2B, COMP, ADA, CD177, LUM, AFP, MUC16, LAIR2, GRIN3B, PRSS53, ITIH4, EZHIP, GREM1, C4BPA, CCNO, ZNF536, SLC30A8, FRMPD3, MT3, CYP21A2, BGLAP, MC1R, CTRC, IGSF23, FOXP3, KCNG1, LBP, NKX3-2, GCKR, MFAP2, TRIM29, TUBB8, CACNA1G, FGB, DQX1, P2RX6, CXCL2, SLC38A5, IL4, ANGPTL8, SLC25A2, DCST2, FRMD3, TNFRSF13C, CRHBP, RNF224, BASP1, TRIM74, CLTRN, LOC102724971, PCSK9, ERN2, NTRK1, CLCA2, DSC3, PRMT8, HHIPL2, SERPINA3, SPINK1, SERPINE1, CPA4, GAL3ST2, TAS1R3, CDH3, SLC12A8, BEST4, EML6, LPO, SCX, ARMC12, WFDC2, OBP2B, TMPRSS6, RCN3, PADI3, TRIM73, FBLL1, COX6B2, ENTHD1, MELTF, SLC16A12, SRPK3, VIL1, TRIM54, TACSTD2, RASGEF1C, TREM1, GPR84, TFPI2, AURKB, KL, CHI3L1, POPDC3, GREM2, TBC1D3B, IL13, TM4SF19, INSL3, PTGES, CRHR1, C19orf81, IL20RB, SPATA21, MIA2, TPBGL, CARD11, ANKRD33, ITIH3, KRT17, TMEM74, BMP7, PLA2G2D, COL28A1, CD5L, AIRE, TGM4, KCNT1, GRM4, NEB, TMC5, GABRP, TROAP, ANXA8L1, KRTAP5-10, CYP19A1, SALL4, CCKBR, NCAM2, TNFRSF25, DCST1, PLA2G4F, LUZP2, GFPT2, IL1R2, IGLL5, RAPSN, NPIPB11, TCHH, SLC27A2, SLC13A1, ODAD1, HTR1D, PRSS3, GABRE, KRTAP5-8, KRTDAP, PLA2G4D, SRPX2, KCNH3, IGFN1, PROC, IL6, PI3, PSORS1C2, EPS8L3, FCRLA, OLFM2, ACE2, CYSRT1, CHST4, TMEM86B, ARSI, CEL, DNER, FBXO43, GJB3, ARL6IP4, RHPN1, GABRB3, IGF2, CYP2E1, GSG1, IL2, SCNN1B, OTOF, LSAMP, ORM1, SAG, MMP10, RIN1, EPYC, SPEG, KRTAP5-1, CELSR3, TEKT4, CD44, TRIM72, LAMP5, VAT1L, EREG, CTNND2, UNC5A, TUBB3, MXD3, CCSER1, CHRDL1, PRG4, STEAP3, KLHDC7B, INSYN2B, JCHAIN, COL5A1, KIF1A, GARIN1B, SH3GL3, FGF9, ERC2, SPHK1, SLC6A18, BCAS1, SLCO1A2, SERTM2, ZNF683, KRT15, CD8B2, PTPRN, GBX2, MT1X, GIPR, FNDC4, MEI4, CTXN3, UPK3B, KRT81, GPRC5A, HMGA2, INHA, GAD1, SEC14L3, NCR3LG1, GAS2L2, S100A5, CILP2, DUSP9, EFNA5, NPEPL1, KRT14, CUBN, IQGAP3, P2RX5, SYT12, PRSS22, BRICD5, HSD17B3, ARTN, ARMH1, PILRB, GSDMB, MMP7, SLC38A4, DAW1, CDHR4, CCL26, LIPI, CATSPERB, FLNC, CYP4F12, ZNF365, KRT32, CLIC3, C2CD4A, WNT7B, ROR2, CEBPB, BCO2, G6PC1, GBA3, ARSF, PDE4C, COL7A1, PLG, PTX3, L1CAM, WNT7A, CES4A, MAST1, HAS2, TMEM145, AKR1B10, VTN, C1QL1, ST6GALNAC5, THRSP, KRT19, IZUMO4, CDA, CFAP47, PI15, OXTR, CDH15, TMIE, DPF1, CPXM1, UBE2C, SPACDR, CCL25, PIF1, CCL20, COL10A1, KRT5, SLC35G5, CXCL1, ATP13A5, H4C4, NIPAL4, CARD14, CIBAR2, COL6A3, HS3ST3A1, SMIM45, CACNA1B, CCDC17, F3, CHKB, C20orf203, PGGHG, PPP1R27, FAT4, ARL9, PTPRH, SAXO3, NT5DC4, MEI1, HSH2D, MYBL2, MSX2, KLK14, PADI1, PLPPR3, POU4F1, CBARP, LEFTY1, IGFLR1, MGARP, LYPD1, TEX29, SLC4A3, CCNB2, ACTN2, TMEM63C, LIN7A, SYNGR3, ATAD3B, CRABP2, NPR3, LGALS4, CPNE4, CXCL8, PRSS50, CPZ, SSC5D, MYO1A, EPHB2, HPX, RGS11, SCNN1G, RSPO4, DIPK1C, CD79A, PANK1, SYT5, DUOXA1, CCDC154, RRM2, S100A2, GNRH1, MPP4, GSDMC, SST, G0S2, MPP2, GHR, CYP2B6, GNB3, APLP1, MEGF10, ATP2A1, A1CF, ITPKA, SOCS1, CCL21, CPNE7, SPACA6, CAMK2N2, ATXN7L2, LEF1, TSKU, NCAM1, AVPR1B, P4HA3, CPA5, MAP7, EYA1, IGDCC4, RFLNA, ABCA13, KLK10, NFKBIZ, BFSP2, MICALL2, ZBP1, CTXN1, HHATL, MIA, CREB3L1, STRA6, DRP2, GRIN1, SYT3, SNORC, HP, DIRAS1, SPC24, LYPD6, TIMP1, CCNP, RBFOX3, PLXNB3, HJURP, CEACAM19, F2, NTN5, NOL4, MUC12, TICRR, OPRD1, CCN5, SLPI, SMOC1, NMU, AGER, CYP26A1, SAPCD1, SEMA3B, LRFN4, SYCE1L, APOC2, ATG9B, RUFY4, FXYD3, DACT2, AGR2, ISL2, ZNF114, CADM3, TAT, BNC1, ENAM, APOL1, NTNG2, STMN2, NPIPB15, PYCR1, C10orf90, CNFN, CNGB1, CDC25C, MLLT11, C1orf210, SACK1E, CALY, STAR, FGF5, BMPER, ADAM8, GABRA3, SLC38A3, MRC2, KCNH8, PHF21B, WDR97, CACNG4, SCNN1D, P3H3, GOLGA8A, TNFSF14, NPIPA3, RGS17, GPR173, KIF2C, ACAD11, MMP12, STRC, ZFHX4, TRPM8, RYR2, TBC1D3L, TAFA3, TNFAIP6, CHI3L2, SLC6A7, LCN2, ZP1, MT1A, YJEFN3, ONECUT2, KCND1, DERL3, BLK, TNNT1, C8G, CYP2D7, IGF2BP2, UROC1, ASIC4, NCCRP1, IL2RA, SRD5A2, BNIP5, MFAP4, GALNT17, XKR7, C6orf141, PLA2G2C, HMSD, MAGEL2, ALOXE3, FOXM1, BDKRB1, ADAMTS14, CDH12, HCAR3, WNT10B, FBXW10B, IGFL2, GNG8, CCL13, PRUNE2, STOML3, WFDC10B, TMEM151A, TRHDE, SULT2B1, SULT1A2, MLNR, CENPA, PDGFRL, TMEM100, CDCP1, IGFBP1, EPS8L1, NLRP7, MTTP, CALML6, KREMEN2, TRPV3, ADAMTSL5, DPYSL5, COL19A1, LOXL1, AMH, C19orf33, ADAMDEC1, ULBP1, COL11A1, CD19, LMNTD2, LAT, TFAP2A, EGFL6, SIX2, LCN1, FRMD5, CCL19, RAB3B, FBN2, SLC22A24, KCNIP1, PKP3, PCP2, EME1, HES7, NTNG1, IL20RA, SLC3A1, SYTL1, ASIC3, MISP, LRRC15, CRP, KRT13, CORO6, SPDEF, GTSE1, DAND5, CHRDL2, GLRA2, CNTNAP5, SULT1A3, PPP1R14D, SCGB2A1, DPYSL4, CDH9, GRIN2D, ALS2CL, AIM2, GLYATL1, C5orf46, ELMOD1, ICAM5, FOXA2, MMEL1, POU2AF1, PTTG1, CCL11, METTL24, FSD1, GYG2, CRYBG2, SLC22A13, TRNP1, NPTX1, WNK2, TPSG1, CXCL3, WNT2, SNCG, TGM1, KCNS1, CYP4A11, SAA1, LMX1B, PLPP2, ACHE, PLA2G2A, KIF18B, MUC19, SERPINA5, REEP2, LHFPL5, BAIAP2L1, HCN2, CIDEC, NPIPB3, CCNA1, KCNJ6, DMP1, KIFC2, MLPH, HBE1, LRRC19, STX1A, TLCD3B, PPP1R1A, PTGDS, GCM1, ORM2, IFITM10, CDC20, DSEL, NPIPB6, COLEC12, LAMB3, KIF20A, IGF2BP3, TP53AIP1, AMPD1, CLMP, HAO2, TMEM38B, VWA3B, LTK, TPX2, DHRS2, C9, SPINK2, CLIC5, SEMA3D, AQP9, ATOH7, CTHRC1, ASB5, PRR33, CYSLTR2, FNDC10, OR11H7, CBS, PRDM12, GJB4, NUDT11, PLAAT1, SLC5A8, IGFBP2, OTX1, ABTB3, BNIPL, SYBU, KCNK17, GALR2, LCNL1, DLX4, CXorf65, FCRL2, TF, PABPC1L, ADAM33, TMEM158, MEF2B, PANX2, HCAR2, SAA2, ST8SIA5, SEMA3E, EME2, FAM193B, MT2A, PGLYRP2, E2F7, AKNAD1, LIF, REM2, ASIP, TGFBI, BIRC5, CDK5R2, SERPINA4, SLC7A5, KRT16, CCBE1, TTLL3, CCDC78, IFNE, GPR15LG, CILP, DPPA4, ST8SIA6, GOLGA6L7, PKMYT1, CGB7, NICOL1, INHBE, BEAN1, SLC17A9, ZC3H11D, ODAPH, LEMD1, WNT16, KLK1, MMP9, PPDPFL, SORCS1, FCRL5, MZB1, RTP5, SFN, HRK, PCBP3, TRIM63, HOXB9, TLL2, SCN3A, CDK3, RHCG, JSRP1, DIRAS2, FAM209A, PLAUR, FAM9B, PCK1, TEKT5, IL11, BLACAT1, ADM5, PYY, SEC31B, PKP1, SLC5A1, SLC8A2, PODNL1, MMP19, MSC, APCDD1L, ILDR2, HTR3A, SP5, SYT9, INSRR, MATN4, MYH8, CARMIL2, ZPLD1, MNX1, PAIP2B, FOXN4, CCNL2, FSCN2, KLHL35, UCHL1, CXCL13, MDK, PLTP, HSF4, NPIPB5, KCNN4, CPEB1, TRIM46, ADGRG3, CYP2C9, B3GALT5, SYN1, WNT1, PDIA2, PRAME, MYBPH, TRPM3, CDKN3, VSNL1, ITGB6, TCN1, CDKN2A, TENM3, PPP2R2C, RNASE2, MIXL1, COL1A1, NUF2, PLAC1, SPON1, FGF17, MAT1A, SPINK13, HAMP, B4GALNT4, IBSP, EFCAB8, TIMP3, APBA2, PIP5KL1, YBX2, MS4A14, B4GALNT1, SPATA22, ADRA1D, C11orf86, ERMN, MAPT, NANOG, SAP25, IFI30, KCTD16, CENPW, FREM2, SERPINF1, TPTE2, FOXH1, SYNDIG1L, EVX1, CEP55, PROM2, ZBTB7C, TDO2, GDF5, CDCA3, ASIC1, DRD2, SLN, MOCOS, CRYGN, TMEM132A, MGAM, GPC2, PBX4, MMP23B, MT1E, RARRES1, TEDC2, ERFE, ANKFN1, RGS20, MUC13, CPA2, INSYN2A, NEUROD2, LHX2, RUMY3, WDR72, FZD2, HMGCS2, SHISAL1, DNASE1L2, SLC22A9, TAL2, HRH2, RUNDC3A, PLAU, AQP6, PTGIS, KRABD1, COL22A1, MXRA8, SLC45A2, VGF, LHB, C1R, RECQL4, ARPP21, PRRX2, CHRM3, SLC5A5, CCER2, PITX1, TERT, ONECUT3, PPP1R1B, FBXW10, GJB6, VSX1, C1S, CYP24A1, FKBP11, PROX1, CST2, CAPN8, ARHGAP40, RTL4, SLC6A19, NRG4, TTR, SLC12A5, SLC25A48, TMEM174, ANKLE1, FOXA1, CYP4F3, SLC34A1, CRYGS, OR2T10, FAM133A, SPOCD1, MADCAM1, STK32B, CYP26C1, CLMB, PLXNA4, UMOD, NUMBL, ADAMTS10, CACNA1I
